Paper: PMC7493459
Source: Rummagene, which extracts columns of genes from supplementary tables. Genes are given as human symbols even where the study used another organism, and not in the table's order.

Column: v1.xml-Table_1-Contribution_to_epithelial_lineages
Genes (7): ALPI BMI1 DLL1 HOPX LGR5 MEX3A PROX1
